Paper: PMC5135751
Source: Rummagene, which extracts columns of genes from supplementary tables. Genes are given as human symbols even where the study used another organism, and not in the table's order.

Column: 13075_2016_1174_MOESM8_ESM.docx-0-Table_S8_The_associations_between_76_individual_SNPs_and_EULAR_response_to_TNFi_treatment_1
Genes (39): PLCL2 VPS37C SYNGR1 AFF3 CDK6 ATG5 P4HA2 PTPN22 IL6R TEC PADI4 ETV7 TMEM187 IL2RB TYK2 MMEL1 RAD51B ATXN2 WDFY4 MACIR ICOSLG FCRL3 REL FCGR2A UBASH3A CCR6 FLACC1 OS9 RASGRP1 MANEAL STAT4 TXNDC11 ARID5B IRF5 DNASE1L3 ANKRD55 RCAN1 CD226 SPRED2

Column: 13075_2016_1174_MOESM1_ESM.docx-0-Table_S1_Characteristics_of_the_76_SNPs_5
Genes (20): GIN1 PADI4 STAT4 PTPN22 IL2RB TNFAIP3 CD28 CD58 AFF3 CD40 IRF5 CCR7 IL2RA BLK ANKRD55 CCL21 REL RBPJ TAGAP SPRED2
